Paper: PMC9481112
Gene lists read by software from the paper's tables and supplementary files (Rummagene). Names were converted to human gene symbols, whatever the organism studied; row order is not kept.

Column: ZLJM_17_2122159.nxml--Gender_Mean_SD
Caption: incompetence as an error cause (4.1 ± 1.0 vs.3.8 ± 0.9, p = 0.04) (**Table 4**)  Association between participants’ characteristics and APSQ scoresD1D2D3D4D5D6D7D8D9
Genes (6): ACKR2, CENPX, DIO2, DIO3, MAB21L3, UBA7
